Gene lists read by software from the paper's tables and supplementary files (Rummagene). Names were converted to human gene symbols, whatever the organism studied; row order is not kept.

Genes (22): SLC22A1, SREBF1, STK11, IRS1, CRTC2, SLC47A1, RPTOR, CYP3A4, SIRT1, ACACA, SLC22A2, HMGCR, ATM, SLC22A4, MLXIPL, NR1I2, GPAM, ACACB, MLYCD, PPARGC1A, MTOR, IRS2
Column: 40618_2022_1989_MOESM11_ESM.docx-0-Name
Caption: Supplementary file11 (DOCX 58 KB)

Genes (22): HMGCR, PPARGC1A, CRTC2, SLC47A1, RPTOR, GPAM, ACACA, SLC22A4, ATM, MLYCD, IRS1, SREBF1, NR1I2, STK11, ABCC8, IRS2, ACACB, SLC22A1, MTOR, CYP3A4, SLC22A2, MLXIPL
Column: 40618_2022_1989_MOESM11_ESM.docx-2-Hugo_Symbol
Caption: Supplementary file11 (DOCX 58 KB)

Genes (10): CRTC2, GPAM, ACACB, SLC22A2, MLXIPL, ACACA, ATM, SLC22A4, IRS2, PPARGC1A
Column: 40618_2022_1989_MOESM11_ESM.docx-3-Gene
Caption: Supplementary file11 (DOCX 58 KB)

Genes (8): MLYCD, IRS2, PPARGC1A, ATM, ACACB, STK11, NR1I2, IRS1
Column: 40618_2022_1989_MOESM11_ESM.docx-4-Regions_showing_copy_number_gain
Caption: Supplementary file11 (DOCX 58 KB)

Genes (49): RDH16, DAAM1, CD82, GDF15, P2RY14, P2RX7, CD2AP, SNRPB2, CACNG8, HBA2, AK9, PAK6, SLC16A10, CXADR, DMGDH, POLR1F, RENBP, SRD5A3, IDO2, CXXC4, RASAL2, LAMP3, MAGI2, RPL21, SAV1, CXCL10, AGMAT, LIPT1, EIF5B, S1PR2, HSD11B1, OXTR, MAP3K13, IDO1, POLR3G, SOX4, HJV, SEC62, PRKAR2A, GBP5, NMNAT3, GDF2, FRMD6, DCTN6, EIF4E, RPL36A, MID1, COXFA4L2, HBA1
Column: 40618_2022_1989_MOESM11_ESM.docx-6-Genes
Caption: Supplementary file11 (DOCX 58 KB)

Genes (8): EIF4E, GDF15, RENBP, LIPT1, OXTR, HSD11B1, HBA1, NMNAT3
Column: 40618_2022_1989_MOESM11_ESM.docx-7-Gene
Caption: Supplementary file11 (DOCX 58 KB)

Genes (6): SLC22A4, RPTOR, CRTC2, MTOR, IRS2, ACACB
Column: 40618_2022_1989_MOESM11_ESM.docx-8-Gene
Caption: Supplementary file11 (DOCX 58 KB)

Paper: PMC10185588
